Source: Rummagene, which extracts columns of genes from supplementary tables. Genes are given as human symbols even where the study used another organism, and not in the table's order.

Genes (203): TOP6BL, DAZAP1, RPP40, CRBN, PI4KB, ILF2, ANKRD37, AZIN1, TRIM73, CC2D2A, THOC1, NPRL2, PHACTR3, CEP76, BTN3A3, PHB2, TCIRG1, GALT, FANCA, VAMP1, XPO1, WDR5, THUMPD3, KRT8, RAB3D, HNRNPA3, FAM76B, SLC38A2, SRRM3, EPOR, COASY, NBN, UBA7, MARS1, LSR, HNRNPD, TEX30, UBE2T, MFSD8, RABGGTA, PIH1D1, ANXA3, RFC5, ATAD2, CDCA7, CKB, CGREF1, SLC29A2, TGFB1I1, ASNSD1, GGH, TOX4, SLC3A2, MTBP, SLFN13, PHF6, RMDN1, PLK1, ANLN, PLPP2, NHERF2, STIL, DBNL, HDGF, PIF1, AP5Z1, TOE1, CCNH, DDX5, IFT20, HNRNPH3, FKBP9, ARHGAP12, HNRNPH1, TMEM147, ACADM, MRPL55, KIF2C, ISYNA1, PKMYT1, MVD, NFKBIZ, DDX3Y, FSTL4, PNISR, CEP295, DKC1, SMARCA1, ATP5F1D, CLK3, CYP4F12, ASPM, MGAT4B, CFAP20DC, FSD1, IMPACT, INTS10, EIF3I, TMEM54, E2F7, DNAH11, USP7, TRMT1, TARBP2, MFNG, SLC22A31, C1QTNF9B, RECQL4, TBC1D17, GPX8, SIKE1, ATP8B3, ESPN, EPS8L3, DEPDC7, AIP, CARS1, SCRN2, CUTC, ZNF880, SLC35B1, CA11, PPOX, CT45A9, PAXX, CCAR2, MST1, TMEM253, SLC26A6, TRIM28, SPINK1, RBBP7, NFRKB, AQP3, DYNC2I2, EXOSC8, ARRDC3, METTL26, SRSF9, WDR62, DPH2, SPDEF, INF2, KNTC1, FKBP14, GPR137, NPAS2, TBC1D20, TES, DNA2, RAD54L, GLUL, STARD3, BIRC5, PIP4P1, MCMDC2, GCLC, SON, TROAP, CCDC107, SHMT2, SLC25A23, TMEM39A, B4GALNT4, DUSP1, SLC5A6, SCEL, EEF1B2, COMMD3, CORO1A, VMA12, ADRA1B, TNFRSF14, PIGL, PAK1IP1, TSACC, LARS1, SREBF1, ERFE, MBD1, ARHGEF39, LSS, MRPL38, UQCRC1, FBXO9, MMP13, PDCD2, TMCO6, PLAU, AGRN, SELENBP1, MITD1, KCNN4, ABCB6, NIF3L1, FAR1, THOC2, IDH3B, KAZALD1, GPAA1, DALRD3, RPS18, EMC9
Column: ADVS-10-2203480-s001.xlsx-DE_RI_suppa2_2gene-Gene_Symbol
Caption: a false discovery rate < 0.1 (Mann–Whitney U test, Benjamini‐Hochberg correction; Figure 6G, File **S2**)  Supporting Information  Click here for additional data file

Genes (6): RAB10, TGFB1, AKT1, ERCC1, BCL7B, TSPAN15
Column: ADVS-10-2203480-s003.xlsx-Primers_for_LNLAI-Gene
Caption: × 10−6 m of each primer. The PCR primer sequences are listed in File **S3**  Supporting Information  Click here for additional data file

Paper: PMC9875686
